Source: Rummagene, which extracts columns of genes from supplementary tables. Genes are given as human symbols even where the study used another organism, and not in the table's order.

Genes (10): ARID1A LRP1B TTN CSMD3 SYNE1 TP53 PCLO FLG MUC16 FAT4
Column: Table1.DOCX-0-Gene
Caption: Click here for additional data file

Genes (22): RBMX YTHDF2 ZC3H13 METTL16 IGFBP3 VIRMA YTHDC1 ALKBH5 HNRNPA2B1 METTL3 IGFBP1 IGFBP2 WTAP LRPPRC YTHDF1 RBM15 YTHDF3 FMR1 FTO HNRNPC RBM15B YTHDC2
Column: Table2.DOCX-0-GENE
Caption: Click here for additional data file

Paper: PMC9261346
